Paper: PMC11658583
Gene lists read by software from the paper's tables and supplementary files (Rummagene). Names were converted to human gene symbols, whatever the organism studied; row order is not kept.

Column: pone.0314227.s002.docx-0-Marker
Genes (8): CD14, CD163, CD33, CD68, CD80, CD86, PTPRC, VSIG4
